Paper: PMC9662277
Gene lists read by software from the paper's tables and supplementary files (Rummagene). Names were converted to human gene symbols, whatever the organism studied; row order is not kept.

Column: AD-13-6-1939-s.pdf-8-Gene_Symbol_log2_fold_change
Caption: hypercholesterolemia. The results of the liver proteome further confirmed the abnormalities in lipid metabolism (**Supplementary Table 1**)  The Supplementary data can be found online at: www.aginganddisease.org/EN/10.14336/AD.2022.0313
Genes (33): ACTC1, AK8, ALOX15B, APOC1, BTC, CCDC42, CD300LF, CHI3L1, CNTN1, COL17A1, CYP2S1, FBXO40, FGG, GCGR, GJA5, GPNMB, LTF, MARCO, MEI4, MMP8, MMP9, MYBPH, MYH15, RIMS3, SBSN, SH3GL2, SHC3, SLC4A5, SOST, SPP2, SYT1, THNSL2, TMEM151B

Column: AD-13-6-1939-s.pdf-9-Carotid_arteries
Genes (35): ACTN2, ADRA1B, BCL2A1, CARNS1, CASP14, CCR5, CD300LF, CHI3L1, CMYA5, CNTN1, COL17A1, COL4A6, COL6A6, CRISPLD1, CYP2S1, EBI3, EPYC, GPD1, GPNMB, HEPH, HS3ST2, LGALS12, MMP12, MYLK3, MYO18B, NAT14, OSM, PLIN1, PLIN4, SH3RF2, SPOCD1, SPP1, SPP2, TNNI3, TNNT2

Column: AD-13-6-1939-s.pdf-10-Gene_Symbol
Genes (39): CARNS1, CHRNA6, COA3, COL11A1, COL17A1, COL8A1, DNAJB4, DOCK10, ECE1, FBXO34, IGFBP2, IL15RA, INSC, KLHL30, KLHL38, LDB3, MYL4, P2RX1, P2RY14, PDE4D, PHLDB2, PHTF2, PRDM11, RAPSN, RGS6, SERPINI1, SHC4, SHROOM3, SLC6A17, SMC4, SOX6, SPTLC3, SYDE2, TGFB3, TMEM51, TNC, TRIM36, TRPC3, TSPAN8

Column: AD-13-6-1939-s.pdf-13-GADD45G
Genes (41): AKAP12, APOLD1, ARHGAP29, ARL5B, ATF3, BCAM, COX6A2, CRIP1, CRIP2, EGR1, EPHX1, FOSB, FOSL2, GADD45A, GLRX, GPRC5C, HERPUD1, ID1, IRF1, ITGA7, ITIH1, ITIH5, MAFB, MAL, MGLL, MT-CO1, NR4A2, NTRK2, PGF, PPP1R12A, PPP1R15A, RAMP1, RHOB, SLC25A4, SYNE2, TIPARP, TRIB1, UBA2, UBE2S, UTRN, ZFP36

Column: AD-13-6-1939-s.pdf-14-SLC2A3
Genes (42): ANGPTL1, APOE, CCN3, CDO1, CFI, CLU, COL1A2, DGUOK, DNAJA1, FAP, FBN1, FRZB, GTF2B, IFI6, IFRD1, IL6, LMCD1, MGP, MYOZ2, NEXN, NMU, NRGN, PCSK1N, PDE6H, PID1, POSTN, PPP1R14A, PRUNE2, RASL11A, SERTAD3, SLC30A1, SMOC2, SMTN, SPARCL1, SQOR, SULT1A1, SVIL, THBS1, TMEM45A, TNFRSF6B, VCAN, ZNF593

Column: AD-13-6-1939-s.pdf-15-ILK
Genes (40): ARHGAP5, CCN3, CELF2, CNN1, COPZ2, EDIL3, EMB, ERRFI1, FHL1, FN1, GNG11, GSN, HSPB1, IL17B, ITIH4, LPP, LTBP1, LTBP4, MAOB, MAP1B, MATN2, MFAP2, MTUS2, MYBL1, MYH10, NCAM1, PCBD1, PCDH7, PDLIM2, PNCK, PRSS23, PTGS1, RGS5, SYNPO2, TCAP, TNC, TNFRSF12A, TTLL7, WWP2, WWTR1

Column: AD-13-6-1939-s.pdf-16-PRSS23
Genes (39): ADAMTS4, ADRA2A, APOA1, ASPN, B2M, CCL7, CD36, CLEC3B, COL14A1, COL6A3, DAAM1, ECRG4, EGFLAM, FABP4, FST, GLUL, GUCY1A2, HMCN2, HPD, ICAM1, IGFBP5, IL33, LTBP4, MYH9, NR2F2, PDE4B, PLAU, PMP22, PRSS35, REL, REV3L, RGS16, RGS2, SASH1, THY1, TMEM176A, TNXB, TPPP3, ZEB2

Column: AD-13-6-1939-s.pdf-17-PRRX1
Genes (43): ADAMTS1, ADGRF5, ANXA2, AQP1, ARHGAP45, C1R, C1S, C1orf54, C7, CLU, COL1A1, COXFA4L2, CP, CXCL12, DDIT4, DNAJB1, EDNRB, EPHA2, FGF7, FRMD3, FXYD6, GADD45A, GNG11, H2AZ1, HIGD1B, IL1R1, LAMC3, LGALS3, MDFIC, MGP, NFKBIA, PCOLCE, PI3, RALGPS2, RARRES2, REM1, RGS5, RHOJ, S100A5, SPTBN1, TIMP3, VEGFA, VTN

Column: AD-13-6-1939-s.pdf-19-MYL9
Genes (40): ABCA5, ACTA2, ACTN4, AKAP12, ARHGAP45, BCAM, C1R, C1S, CLEC3B, CXCL12, CYCS, DCN, DGUOK, DSTN, GADD45B, GADD45G, GSN, HSPB1, ITGA7, ITGBL1, ITIH5, MFAP5, MYH11, NEXN, NTRK2, PI3, PIF1, PLN, PPP1R12A, PPP1R14A, RAMP1, RCAN2, SERPINF1, SMTN, SORBS2, SVIL, TINAGL1, TPM1, TPM2, WFDC1

Column: AD-13-6-1939-s.pdf-20-FILIP1L
Genes (42): ANGPTL1, ARHGAP29, ATF3, BTG2, CD248, CELF2, CHRDL1, CNN1, COX6A2, ECM1, EGR1, FAM13C, FOS, FOSB, MSRB1, MSRB3, MT1E, MYLK, NR4A1, PCOLCE2, PDE6H, PDGFRL, PLAU, PNCK, PPP1R15A, PTP4A3, RARRES2, RBP4, RBPMS, RGS16, RHOB, ROCK1, RRAD, SFRP4, SLC25A4, SLMAP, SVEP1, TAGLN, TESC, TLN1, UBA2, ZFP36

Column: AD-13-6-1939-s.pdf-21-SYNE2
Genes (20): ABI3BP, CACNA1H, CKM, COL1A1, COX4I2, CPZ, DMPK, ETS2, FGL1, GADD45A, IGFBP5, IL6, IRF1, LAMA2, MGLL, MT2A, MYOC, RASL11A, SLC22A3, SLC30A1

Column: AD-13-6-1939-s.pdf-22-CLU
Genes (44): ACTC1, C11orf96, C12orf75, CCDC3, CFH, COL15A1, CPE, CSRP2, DSTN, FN1, FOS, FXYD1, GADD45B, GADD45G, IER2, IRF1, ITGA8, JUN, JUNB, LMCD1, MFAP4, MT1X, MYH11, NET1, NFIA, NRGN, PCDH7, PDE5A, PLN, PRDM6, PRSS23, RRAD, SCRG1, SOCS3, SOD3, SORBS1, SOST, SPINT2, SUCNR1, SULF1, TCEAL2, THSD4, VCAN, ZFP36

Column: AD-13-6-1939-s.pdf-23-CCDC80
Genes (45): AEBP1, ANTXR1, BGN, C1R, CDH11, COL1A1, COL1A2, COL3A1, COL4A1, COL4A2, COL5A1, COL6A2, CRLF1, CTSZ, CXCL12, EFEMP1, F2R, FAP, FBLN2, FSTL1, GAP43, INHBA, ISLR, KRT17, KRT7, LTBP2, LUM, MGP, MMP2, MMP23B, PCOLCE, PCOLCE2, PLAC9, PLPP1, POSTN, SERPINE1, SERPINE2, SFRP2, SHISA3, SPARC, SUGCT, THBS2, TIMP1, TMSB10, TNFRSF11B

Column: AD-13-6-1939-s.pdf-24-MARCKS
Genes (45): ADGRF5, ADH1B, AKAP12, ANKRD1, APOLD1, C5orf46, CCDC102B, CDH6, COL12A1, COL5A2, COL6A3, COL8A1, COX4I2, COXFA4L2, CPM, CRTAC1, CTHRC1, DCN, ELN, ENG, ENPEP, FBLN1, FBN1, GAS6, GGT5, HTRA1, IFI6, IGFBP3, IL32, KRT14, KRT18, MFAP5, MRC2, NEURL1B, OLFML2A, OR51E1, PCDH10, PLPPR4, PLXDC1, PPIC, PTGDS, S100A10, SFRP4, SRGN, THBS1

Column: AD-13-6-1939-s.pdf-25-SEMA5B
Genes (43): ABCC9, ADAMTS4, ADAMTS9, ADCY3, AVPR1A, B2M, CD248, CD36, CHN1, COL18A1, COL4A1, COL4A2, COL5A3, CRISPLD2, GJA4, GJC1, GPR4, GUCY1A2, GUCY1B1, HES4, HIGD1B, HLA-A, HLA-B, IFI27, IGFBP4, KCNJ8, KLHL23, LZTS1, MCAM, MT-CO2, NID1, NOTCH3, OLFML2B, PDGFRB, PHLDA1, SCIN, SERPINF1, SLC7A2, SPON2, TBX2, TGFBI, THY1, TPPP3

Column: AD-13-6-1939-s.pdf-26-CYTOR
Genes (44): ADGRA2, AGRN, AGT, ANGPT2, ASAP1, COXFA4L2, EBF1, EDNRA, EHD2, ENTPD1, EPAS1, ETS1, FABP5, HIF1A, HLA-C, IFITM1, IFITM2, IFITM3, INPP4B, ITGA1, ITGA7, KCNE4, LAMA4, LAMA5, LAMC1, LOXL2, MAF, MARCKSL1, MT-CO1, MT-CO3, MT2A, MYO1B, OAZ2, PDLIM1, PGF, PTP4A3, RASD1, SLC12A2, SLIT3, STEAP4, TFPI, TIMP3, TINAGL1, ZEB2

Column: AD-13-6-1939-s.pdf-27-SLCO3A1
Genes (41): A2M, ANKRD28, APOE, ARHGAP1, BCAM, CCND1, COL15A1, COL4A2, EPS8, FAM13C, FAT1, GNG11, IFI16, IFI6, ISG15, ISYNA1, JAG1, KLF9, KRT18, LASP1, LBH, LHFPL6, MT1E, MYLK, NES, NRP1, PDGFA, PHLDA2, RGS5, SDC2, SERPINH1, SPARCL1, SPRY1, STOM, SYTL2, TNC, TSHZ2, UACA, UGCG, VMP1, ZFP36L1

Column: AD-13-6-1939-s.pdf-28-APOLD1
Genes (44): ACKR1, ADAMTS9, ADGRL4, ANKRD28, APLNR, ARL4C, CD200, CD93, CLEC2B, COL4A1, COL6A2, COTL1, CST3, CTHRC1, DIPK2B, DNAJB1, DNASE1L3, EMCN, ENTPD1, ETS1, FABP5, FAM167B, GMFG, GYPC, HLA-A, HLA-B, HSPA1A, IFI27, ITGA6, KDR, KLF6, MARCKS, MEF2C, NFKBIA, PCDH17, PMP22, RASAL2, RGCC, RGS16, S100A10, SELE, TM4SF18, ZFP36L1, ZNF385D

Column: AD-13-6-1939-s.pdf-29-INSR
Genes (45): BGN, BMP4, BMP6, BMX, C1R, C1S, C2CD4B, CDH11, COL8A1, CP, CPE, DKK2, EDN1, EFEMP1, ELN, F5, FBLIM1, GDF7, GJA5, HHIP, HMCN1, HSPH1, ICAM1, ITLN1, LEPR, LTBP4, MRC2, NDRG4, NRG1, NUAK1, OGN, OMD, PCDH7, PLCXD3, PLXNA4, POU4F1, PROCR, PTGIS, SLPI, SPINT2, SRPX, STC1, SULF1, TMEM120A, TNFAIP3

Column: AD-13-6-1939-s.pdf-30-ANXA3
Genes (44): AAK1, ALDH1A3, BMPER, C19orf33, C1QTNF1, CELF2, CLU, CRIM1, CRTAC1, CTNNAL1, CYP1A1, DHRS3, FAM107B, FGF18, FKBP5, FN1, FOXC1, GAS6, GMDS, HRCT1, IGFBP3, IL33R, ITPR2, LMO2, LTBP2, LTBP3, MEIS2, METRNL, MGP, MPZL2, NUPR1, PAPSS2, PAWR, PTGS2, PTPRJ, RBMS3, RUNX1T1, SELL, SELP, TBX1, TIMP2, TPM2, TXNDC5, WSB1

Column: AD-13-6-1939-s.pdf-31-KCTD12
Genes (40): ABI3BP, ADD1, ADIRF, ARL6IP1, ASS1, ATP13A3, BCAP29, CCN1, CCN2, CEBPD, COL3A1, CXCL2, DAPL1, DCN, DEPP1, HSPG2, ID1, ID2, IL33, IL6ST, INMT, ITGA10, LTC4S, MMP2, MMRN1, OAZ1, PLXNA2, PTPRB, PXDC1, RARRES2, RHOB, S100A4, SMAD6, SYNPO, TAGLN, TFPI, TPM1, TXNIP, USP53, VWF

Column: AD-13-6-1939-s.pdf-32-COL5A2
Genes (40): CACNA2D1, CEMIP, COL15A1, COL1A1, COL1A2, COL3A1, COL5A1, CTHRC1, CYP1B1, DCN, F2R, FN1, FNDC1, FTL, GALNT1, GAP43, IBSP, IGFBP2, ISLR, ITGBL1, KRT17, LUM, MMP11, MRC2, NTM, PCOLCE, PLA2G2A, POSTN, PTGDS, SERPINF1, SFRP2, SPOCK1, TENT5A, THBS1, THBS2, THY1, TIMP1, TIMP3, TNC, VCAM1

Column: AD-13-6-1939-s.pdf-33-FCGR3A
Genes (40): ADH1B, AKR1C1, ART4, C1QC, CAVIN2, CLU, COL8A1, CRIM1, CRTAC1, CST1, EFEMP1, EMCN, ENG, FLT1, GPR183, HLA-DQA1, HLA-DQB1, ITLN1, JCHAIN, KRT8, LGALS3, LTC4S, LYZ, MGP, MSR1, MYH10, OGN, OMD, PCDH7, PLN, PLVAP, PROCR, PTGS2, RAMP2, RGS5, SPARCL1, TCF4, TINAGL1, TM4SF1, TXN

Column: AD-13-6-1939-s.pdf-34-EDN1
Genes (8): ANKRD1, ASPN, CP, CXCL2, EGFL7, IER3, SAA1, THBD
